Source: Rummagene, which extracts columns of genes from supplementary tables. Genes are given as human symbols even where the study used another organism, and not in the table's order.

Genes (18): ABCA1, ABCC4, ABCG4, CFTR, MAGT1, MFSD2B, SLC18A2, SLC1A2, SLC23A2, SLC25A6, SLC2A1, SLC2A3, SLC44A2, SLC5A2, SLC6A3, SLC6A4, SLC8B1, SLC9A1
Column: v1.xml-Table_1-AlternateName_s

Paper: PMC13702257
